Paper: PMC5431906 (part 2 of 2)
Gene lists read by software from the paper's tables and supplementary files (Rummagene). Names were converted to human gene symbols, whatever the organism studied; row order is not kept.

Column: 41467_2016_8_MOESM26_ESM.txt--gene1
Caption: treatment concentrations to verify the dose-dependent effect of T3 on CG formation (Supplementary Fig. **25**)  Normalized expression values for CGs detected in the CG validation targeted sequencing experiment. Columns: sample_id (sample id; text), chrom (chromosome; text), strand (genomic strand; text), gene* (CG partner name; text), breakpt* (CG splice junction position; int), *_norm (CG expression, normalized by expression of named gene; float)
Genes (53): ACTR8 ANKRD17 AP5S1 ARHGAP11A ARHGAP11B BZW2 CARD10 CCDC124 CCDC28B CEP89 COL11A2 DDX56 DUSP5 EIF1AX EPRS1 FAS FDXR GRIN2C HES2 MED13 MRPL50 NEIL1 NOLC1 NUDT17 PDCD7 PITPNB POLD3 POLH POLR3C PPFIBP1 PPRC1 PSME3 RAB21 RPL34 SFT2D2 SFXN2 SLC13A3 SLC30A10 SLC43A1 SMC3 STAMBPL1 TAF1A TBCEL TIMM10 TP53RK TPD52L2 TXLNA UBAP1L VSIG10 WBP1L WDR77 WSB2 XPO4

Column: 41467_2016_8_MOESM26_ESM.txt--gene2
Genes (52): ACOT7 AOC2 BAAT CCDC28B CHDH COMMD4 COX18 DNAJC5 DUSP5 EEF1AKMT1 EPRS1 FAS FDXR GRIN2C HHIPL2 INTS2 KCNN1 MAD2L1BP MAP7D2 MAVS MFNG MN1 NOLC1 NPC1L1 NUDT17 OSTC OVGP1 PDCD7 POLR3C PPRC1 REP15 RNF169 RXRB SCG5 SFXN2 SLC13A3 SLC30A10 SLC43A1 SLC7A9 SMC3 STAMBPL1 TBC1D15 TBX19 TECTA TIMM10 TP53RK TSPAN13 TXLNA UBAP1L VSIG10 WBP1L WSB2

Column: 41467_2016_8_MOESM22_ESM.txt--gene1
Caption: We observed a common pattern of T3 dose-dependent CG prevalence (Fig. 3c, Supplementary Data **21**)  deFuse detected CGs in the HCT116 and 184hTERT datasets. See deFuse documentation for output format: https://bitbucket.org/dranew/defuse
Genes (720): ABHD17B ACACB ACCS ACTR8 ADIPOR1 ADSL AEN AHCYL1 AHNAK AIMP2 AK6 AKAP1 AKIRIN1 AKR1A1 AKT2 AMDHD2 ANKRD17 ANKRD61 ANPEP ANXA11 ANXA3 ANXA7 AOC3 AP1M2 AP1S3 AP3S1 AP5S1 AQP5 AREL1 ARF5 ARHGAP1 ARHGAP11A ARHGAP30 ARID3C ARMC6 ARMCX5 ARPC2 ASB16 ASNSD1 ATF2 ATG3 ATP2C1 ATP5F1D ATP5MC2 ATP5MC3 ATP5MG ATP5PB ATP6V0B ATP6V0E1 ATP6V1G1 AURKB B3GNT8 B3GNT9 BAAT BAG6 BCL2L12 BDH2 BMP4 BNIP3L BOLA3 BORCS6 BSG BTF3L4 BZW2 C16orf46 C18orf32 C19orf47 C1orf116 C1orf162 C1orf50 C6orf47 C9orf152 CADM4 CANX CAPRIN1 CARD10 CASP6 CASS4 CBFB CBS CCDC116 CCDC124 CCDC125 CCDC137 CCDC28B CCDC62 CCDC97 CCNC CCNY CCP110 CCR6 CD101 CD14 CD320 CDC25C CDC6 CDK4 CDKN2D CDO1 CDON CENPE CENPM CEP135 CEP43 CEP89 CGB7 CHCHD10 CHCHD2 CHD4 CHDH CHEK2 CHPF CHRNA5 CHST11 CHST7 CHSY1 CHUK CIAO2B CKS1B CKS2 CLDN7 CLPP CMPK1 CMTM8 CNOT2 CNOT8 CNPY3 COL11A2 COMMD2 CORIN CORO1C COTL1 CPT1A CRACD CRCP CREG1 CRLS1 CRTC2 CRY2 CSDE1 CSNK2B CSTF1 CTBS CTNNBIP1 CTSC CTU1 CUTC CWF19L1 CYB5R1 CYP27A1 DAXX DAZAP1 DCAF7 DCTN3 DCTN4 DDB1 DDRGK1 DDX5 DDX56 DEDD2 DEF8 DENND4B DENND5A DENR DEPDC1B DERA DLAT DMAC2 DNAJC5 DNTTIP2 DPF2 DPM1 DR1 DRG2 DRP2 DSCC1 DUS4L DUSP11 DUSP2 DUSP5 DYNC1LI2 EBP ECD ECH1 ECI1 EED EEF1AKMT2 EHD2 EIF1AX EIF3K EIF3L EIF4E2 ELK4 ELOA EML2 ENKD1 EPHX1 ERGIC1 EXT2 FAM193A FAM53A FANCG FAS FBL FBXW9 FCGRT FDXR FEN1 FHL3 FKBP14 FKTN FUS GAR1 GCLM GCSH GDI1 GLO1 GLOD4 GMFB GNAI3 GNL2 GPBP1L1 GPR75 GRHL1 GSK3A GTF2F1 GUCA1B GYS2 GZMM H2AC6 HACD3 HACL1 HAUS1 HBS1L HDAC3 HDAC8 HES2 HHIPL2 HIF1AN HIGD1A HNRNPL HROB HSCB HSD17B10 HSF4 HSPE1 HTD2 IBA57 IER3IP1 IFI35 IFT56 IGSF9B ILRUN IMPA1 INPP5B INSL3 IPO7 IPO9 IRF6 ISG20 ITCH ITGA3 IVD JPT1 JTB KCNA7 KCNIP2 KHDRBS1 KIAA0232 KIAA1671 KIF11 KIF13B KIFC1 KLF16 KLF5 KLK14 KLK7 KLK8 KPNA6 KPTN KRABD2 KRR1 KRT7 LAMTOR1 LARP1 LARS2 LBHD1 LCMT1 LDLRAD3 LIG1 LMAN2 LRRC58 LRRC8B LSM10 LSM14A LSS LTA LTA4H LVRN LY6G6F-LY6G6D MAGOH MAML1 MANBAL MAP3K11 MAP7D2 MAPK14 MAPRE3 MATR3 MAVS MBD1 MBD3 MBD4 MCM8 MCUR1 MDC1 MEA1 MED12 MED13 MED22 MED4 MED8 METTL16 METTL21A METTL25B METTL2A MFGE8 MFNG MICAL2 MICALL1 MKRN2 MLEC MN1 MNT MOB1A MOB4 MOSMO MPC2 MPZL2 MRE11 MRPL17 MRPL18 MRPL21 MRPL50 MRRF MTDH MTERF3 MTG1 MTHFD2L MYL6 MYLK2 MYNN MYO15A N4BP2L2 NAA40 NAA50 NARS1 NARS2 NASP NCKIPSD NCSTN NDC1 NDRG4 NDUFA2 NDUFAF4 NDUFAF6 NDUFS3 NECAP2 NECTIN4 NEIL1 NEK11 NELFB NFATC2IP NFKBIL1 NFXL1 NFYC NGDN NGRN NHERF2 NLE1 NOL6 NOP2 NPC1L1 NPC2 NPM1 NPM3 NPR3 NPW NRIP1 NSUN4 NT5C NUDT17 NUDT21 NUP62CL NUTF2 OBSL1 ODF2 OGA OGT OLA1 OPRD1 ORAI2 ORMDL3 OTUD6B OVGP1 OXSR1 P2RX5 P4HB PAAF1 PABIR2 PABPC4 PAFAH1B2 PAQR7 PARL PARP6 PDCD10 PDCD2L PDCD7 PET100 PFDN2 PFN1 PHF1 PHF5A PHLDB2 PIBF1 PIN1 PITPNB PLA2G12A PLA2G4C PLAUR PLEKHA6 PLEKHF2 PLEKHG4 PLEKHO1 PLK3 POFUT1 POGLUT2 POLA2 POLD2 POLD3 POLDIP3 POLG2 POLH POLM POLR1H POLR3C PPAT PPCDC PPFIBP1 PPIL3 PPIL4 PPP1R21 PPP1R8 PPP2R1A PPP2R2A PPP6R1 PPRC1 PPTC7 PRCC PRG2 PRKAA1 PRKRIP1 PRMT1 PRMT5 PRPF19 PRR18 PRUNE1 PSMA4 PSMB5 PSMC4 PSMD11 PSMD14 PSMD8 PSME3 PSME4 PTBP3 PTGDR2 PTMS PTS PUM3 PXK PYY RAB21 RABGGTA RABL3 RAD18 RAD51AP1 RAD51D RAD54B RAE1 RARA RBBP5 RBM25 RBM7 RC3H1 RCC1 RCL1 REEP4 REXO1 REXO4 RHBDD2 RHNO1 RHOA RIMOC1 RMND1 RMP64 RNF121 RNF138 RNF139 RNF4 RNF43 RNF7 RNPS1 RPL11 RPL14 RPL18A RPL23 RPL27 RPL34 RPL37A RPL8 RPL9 RPP14 RPS10 RPS11 RPS4Y1 RRAD RRH RRM2 RSRC2 RTCB RXRB S100A13 S100A4 SAMD8 SAR1A SARNP SAV1 SCG5 SCNN1A SCRN1 SDC4 SEC61B SELENOH SELENOI SELENOS SELPLG SEMA4G SERF1A SERPINC1 SFT2D1 SFT2D2 SFXN2 SGSM3 SH3BP2 SHISA4 SIDT2 SLBP SLC10A5 SLC13A3 SLC16A5 SLC22A15 SLC25A11 SLC25A32 SLC25A33 SLC27A1 SLC30A10 SLC33A2 SLC35A2 SLC35A3 SLC35B1 SLC39A1 SLC39A14 SLC43A1 SLC45A3 SLC6A16 SLC71A1 SLC9A5 SMAGP SMAP2 SMARCC1 SMC3 SNAPC4 SNIP1 SNRPA1 SNTB2 SNX2 SPATC1L SPDEF SPIN1 SRF SRP9 SRRT SSRP1 ST6GALNAC1 ST6GALNAC4 ST6GALNAC6 STAMBPL1 STIP1 STK40 STMN1 STMN4 STT3A STX12 SUB1 SUSD1 SYS1 SYTL4 TAF13 TAF1A TAMM41 TANGO6 TBCEL TCEAL4 TCF25 TENT2 TESK2 TEX30 TIMM10 TIMM50 TMCO1 TMED2 TMED4 TMEM126A TMEM126B TMEM138 TMEM201 TMEM33 TMEM41B TMF1 TMX2 TNFAIP1 TNFRSF10B TNFRSF12A TNPO2 TOMM40 TP53RK TPD52L2 TPI1 TPX2 TRADD TRIP6 TRMT10C TSEN2 TTC33 TTLL11 TTLL12 TTLL4 TWNK TXLNA TXN TXNL4A TXNRD1 TYW2 U2AF1 UAP1 UBAP2L UBE2D2 UBL5 UBR1 UBR5 UBXN11 UHMK1 UNC119B UNG UQCRB UQCRQ URGCP USF1 USF3 USP39 UTP15 UTP4 UTP6 UXT VAMP1 VAMP5 VAMP8 VAPB VHL VPREB3 VPS45 VSIG10 WARS2 WDR43 WDR47 WDR49 WDR77 WNT10B WSB2 XPO4 XPR1 XYLB YIPF6 YOD1 YTHDF2 YWHAB YWHAQ ZBTB1 ZFAND1 ZKSCAN8 ZMYND19 ZNF121 ZNF134 ZNF215 ZNF263 ZNF346 ZNF35 ZNF410 ZNF544 ZNF551 ZNF619 ZNF620 ZNF644 ZNF749 ZNF770 ZNF776 ZNF778 ZNF782 ZPR1 ZRANB1

Column: 41467_2016_8_MOESM22_ESM.txt--gene2
Genes (709): AASDH ABCC2 ABHD10 ACACB ACCS ACOT7 ACTN4 ACTR8 ACVR2B ACYP2 ADAM17 ADCY10 ADD1 ADIPOR1 ADM5 ADNP ADSL AEN AGAP2 AIFM2 AIMP2 AK6 AKR1A1 AKT2 ALDH8A1 ALDH9A1 ALKBH7 AMFR AMPD2 ANKAR ANKRD61 ANXA11 ANXA3 AOC2 AP1M2 AP3S1 AP5S1 APOE AQP3 AQP6 AQP8 AQR ARF3 ARHGAP1 ARHGAP30 ARHGEF28 ARID3C ARK2N ARMC7 ARPIN-AP3S2 ASB16 ASTL ATF2 ATF7 ATG12 ATP2C1 ATP5MC3 ATP5PB ATP6AP1 AUNIP AURKB B3GNT8 B3GNT9 B4GALT2 BAAT BAG6 BAHD1 BBS10 BCAP29 BCL2L12 BCLAF3 BDH2 BNIP3L BOLA3 BORCS6 BTBD19 BTBD9 BTLA BUD13 C14orf93 C16orf46 C1orf116 C1orf162 C1orf74 C6orf47 C9orf152 CADM4 CANX CAPS2 CARD10 CARD9 CASP6 CASS4 CBS CCDC117 CCDC125 CCDC13 CCDC17 CCDC28B CCDC62 CCNP CCR6 CD14 CD200R1 CD247 CD2BP2 CD320 CD63 CD99 CDC34 CDC42EP2 CDC6 CDK5R1 CDKN2D CELSR3 CEMIP2 CENPE CENPI CEP135 CEP43 CFAP53 CFAP70 CGB7 CHCHD10 CHD4 CHDH CHEK1 CHN1 CHPF CHRNA5 CHRNE CHST11 CHST7 CHSY1 CHUK CIAO2B CITED1 CLK1 CLSTN1 CMTM4 CMTM7 CMYA5 CNIH1 CNOT12 CNOT8 COL11A2 COLQ COMMD4 COPRS COQ6 CORIN CORO1C COX18 COX8A CPT1A CRACD CREBRF CRLS1 CRTC2 CRYBB2 CRYBG2 CSPG5 CSTF1 CTDNEP1 CTNND1 CTU1 CUL9 CXXC5 CYB5R1 CYP27A1 CZIB DCAF4L1 DCHS1 DCTN3 DDR2 DDX5 DDX55 DDX56 DEDD2 DENND5A DENR DHRS1 DIAPH1 DLL3 DMAC2 DNAJC5 DNTTIP2 DPH7 DPYSL2 DRC1 DRG2 DUSP4 DUSP5 DYM DYNLRB1 DYRK1B DYRK4 ECH1 ECI1 EDC4 EEF1AKMT1 EEF1G EFCAB12 EFHD1 EIF3CL ELK1 ELK4 ELOA ELOVL1 EOGT EPGN EPHX1 EPRS1 ERLIN1 ERMAP EVA1B EXT2 FAAH FADS2 FAM180B FAM193A FAM53A FAM53B FAS FBXO4 FBXW9 FCGRT FERMT3 FGF18 FGF8 FGFR4 FKBP14 FLAD1 FNBP1L FOXE3 FSCN3 GAB2 GARRE1 GATAD2B GCLM GCNA GCSH GEM GEMIN4 GFOD2 GFRA3 GJD4 GLE1 GLIS1 GNG5 GNL2 GNLY GNMT GOLT1A GPBAR1 GPN3 GPR156 GPR4 GPR63 GPR83 GPRASP3 GPX1 GREM1 GRIN2C GRK7 GSDMB GSK3A H2BC5 HAL HAPLN3 HAS3 HAX1 HCN2 HDHD2 HGD HGS HHEX HHIPL2 HIKESHI HNRNPL HNRNPUL1 HR HROB HSPA2 HSPE1 HTD2 IFI35 IGFBP2 IGSF9B IL18BP ILRUN IMPA1 INTS2 IPO9 IRAK2 ISG20 ITFG2 ITGAE JAK3 JPT1 KCNA7 KCNK7 KCNMB4 KCNN1 KCNQ4 KIAA1614 KIF3B KIFC1 KLF16 KLF5 KLK14 KLK7 KLK8 KMT2A KRT86 LAG3 LAPTM4B LARP1 LDHB LEAP2 LIG1 LIMD1 LRIT3 LRRC14 LRRC23 LRRC8C LRRIQ4 LSS LTA LTBP2 LVRN LY6G6F LZTS2 LZTS3 MAB21L3 MAD2L1BP MAML1 MAP6D1 MAP7D2 MAPK13 MAPK8IP1 MATN4 MAVS MC1R MCM8 MEAK7 MEP1B METTL16 METTL25B MEX3D MFNG MICALL1 MIDN MKRN2 MLEC MLLT11 MN1 MNT MOB1A MOB4 MPIG6B MPZL3 MRPL21 MRPL48 MRPL50 MRPS10 MRPS24 MSI2 MTERF3 MTF1 MUTYH MXD3 MXRA7 MYLK2 MYO15A N4BP2L1 NAA50 NABP2 NAPA NARS1 NASP NAT10 NBPF1 NDUFA2 NDUFA8 NDUFAF6 NDUFS5 NECTIN4 NEK11 NFKBIL1 NFXL1 NHERF2 NHLH1 NIN NKAPD1 NLE1 NLGN3 NLRP14 NOL3 NOLC1 NOP2 NOP53 NPC1L1 NPM3 NPR3 NPW NRAS NRL NRM NT5C NTRK1 NUDT17 NUMA1 NXNL2 OBSCN OBSL1 OGA OPRD1 ORAI2 OSTC OVGP1 OXTR P4HA1 PABPC1L PAFAH1B2 PAIP2 PAQR7 PARP6 PAX2 PCNP PDCD10 PDE4D PDK2 PDPK1 PDZK1 PEX6 PFDN2 PGLS PGP PHAF1 PHF1 PHKG1 PIBF1 PIGT PIM2 PIN1 PITPNB PKM PLA2G12A PLA2G4C PLAC1 PLEKHF2 PLEKHG4 PLEKHO1 PNLDC1 POGLUT2 POLD2 POLG2 POLM POLR2F POLR3C POR POU6F1 PPP1R11 PPP1R27 PPP1R8 PPP3CC PRG3 PRKAA1 PRKRIP1 PRMT1 PRMT2IP PRPF19 PRR18 PRR5L PSEN1 PSMA4 PSME4 PSPN PTBP3 PTGDR2 PTGFRN PTGS1 PUM3 PXK RAB38 RAB4B RAD51D RANBP9 RARA RBM22 RBM23 RBM38 RBM41 RC3H1 REP15 REXO1 REXO2 RFC1 RFTN2 RNF139 RNF169 RNF4 RPL11 RPL14 RPL26L1 RPL27 RPP25L RPS11 RPS15 RPS7 RPUSD4 RRAD RRH RRM2B RXRB S100A14 S100A5 SCART1 SCG2 SCG5 SCRN1 SECISBP2 SELENOS SELPLG SERPINC1 SETD6 SF3A3 SFT2D1 SGSM3 SHISA4 SIDT2 SLBP SLC10A5 SLC13A3 SLC22A13 SLC24A1 SLC25A11 SLC25A33 SLC25A42 SLC26A7 SLC35A3 SLC39A1 SLC43A1 SLC43A3 SLC45A3 SLC5A5 SLC66A2 SLC6A16 SLC71A1 SLC7A9 SLC9A5 SLF2 SMC1A SMC3 SMN1 SNIP1 SNRPA1 SNTB2 SNX24 SP3 SPATC1L SPDEF SPNS1 SPOP SPRED3 SRC SRGAP2B SRP9 SRRT ST6GALNAC4 ST6GALNAC6 STAMBPL1 STARD8 STK40 STMN1 STON1-GTF2A1L STRAP STRIP1 STX12 STXBP2 SUB1 SUCLA2 SUPT4H1 SURF4 SURF6 SUSD1 SYNDIG1L SZRD1 TACO1 TAF13 TAF1A TAF1B TAF2 TAGLN TAL2 TBC1D14 TBC1D15 TBC1D25 TBR1 TBX15 TBX19 TCEAL1 TECTA TESK2 TEX30 THOC6 THTPA TIGD3 TIMM10 TLK2 TMEM101 TMEM126A TMEM126B TMEM201 TMEM214 TMEM216 TMEM268 TMEM39B TMEM41B TMEM81 TMEM86B TMEM97 TNFRSF13C TNFRSF1A TNPO2 TOB2 TOGARAM2 TOR4A TP53RK TPD52L2 TPRKB TPST1 TPX2 TRADD TRIM35 TRIP6 TRNAU1AP TSEN2 TSPAN13 TSPAN6 TTBK2 TTC28 TTC33 TTLL12 TTLL4 TUBB3 TXLNA TXN TXNRD1 TYSND1 TYW2 U2AF1 UAP1 UBA2 UBAP1L UBE2L3 UBL5 UBN2 UBXN1 UNC119B UNG UQCRB USF3 USP45 UTP4 VAMP5 VAMP8 VCP VDAC2 VGLL4 VPREB3 VPS35L VPS45 VSIG10 VWA3A VWCE WBP1L WDR47 WDR49 WDR77 WSB2 WWTR1 YOD1 YTHDF2 ZBTB2 ZBTB22 ZC3H12D ZCCHC8 ZFAND1 ZFP69B ZFY ZFYVE9 ZNF143 ZNF17 ZNF34 ZNF428 ZNF501 ZNF510 ZNF530 ZNF546 ZNF551 ZNF562 ZNF619 ZNF620 ZNF621 ZNF75A ZNF766 ZNF776

Column: 41467_2016_8_MOESM22_ESM.txt--gene_name1
Genes (725): ABHD17B ACACB ACCS ACTR8 ADIPOR1 ADSL AEN AHCYL1 AHNAK AIMP2 AKAP1 AKIRIN1 AKR1A1 AKT2 AMDHD2 ANKRD17 ANKRD61 ANPEP ANXA11 ANXA3 ANXA7 AOC3 AP1M2 AP1S3 AP3S1 AP5S1 AQP5 AREL1 ARF5 ARHGAP1 ARHGAP11A ARHGAP30 ARID3C ARMC6 ARMCX5 ARPC2 ASB16 ASNSD1 ATF2 ATG3 ATP2C1 ATP5F1D ATP5MC2 ATP5MC3 ATP5MG ATP5PB ATP6V0B ATP6V0E1 ATP6V1G1 AURKB B3GNT8 B3GNT9 BAAT BAG6 BCL2L12 BDH2 BMP4 BNIP3L BOLA3 BORCS6 BSG BTF3L4 BZW2 C16orf46 C18orf32 C19orf47 C1orf116 C1orf162 C1orf50 C6orf47 C9orf152 CADM4 CANX CAPRIN1 CARD10 CASP6 CASS4 CBFB CBS CCDC116 CCDC124 CCDC125 CCDC137 CCDC163 CCDC28B CCDC62 CCDC97 CCNC CCNY CCP110 CCR6 CD101 CD14 CD320 CDC25C CDC6 CDK4 CDKN2D CDO1 CDON CENPE CENPM CEP135 CEP43 CEP89 CGB7 CHCHD10 CHCHD2 CHD4 CHDH CHEK2 CHPF CHRNA5 CHST11 CHST7 CHSY1 CHUK CIAO2B CKS1B CKS2 CLDN7 CLPP CMPK1 CMTM8 CNOT2 CNOT8 CNPY3 COL11A2 COMMD2 CORIN CORO1C COTL1 CPT1A CRACD CRCP CREG1 CRLS1 CRTC2 CRY2 CSDE1 CSNK2B CSTF1 CTBS CTNNBIP1 CTSC CTU1 CUTC CWC25 CWF19L1 CYB5R1 CYP27A1 DAXX DAZAP1 DCAF7 DCTN3 DCTN4 DDB1 DDRGK1 DDX5 DDX52 DDX56 DEDD2 DEF8 DENND4B DENND5A DENR DEPDC1B DERA DLAT DMAC2 DNAJC5 DNTTIP2 DPF2 DPM1 DR1 DRG2 DRP2 DSCC1 DUS4L DUSP11 DUSP2 DUSP5 DYNC1LI2 EBP ECD ECH1 ECI1 EED EEF1AKMT2 EGLN2 EHD2 EIF1AX EIF3K EIF3L EIF4E2 ELK4 ELOA EML2 ENKD1 EPHX1 ERGIC1 EXT2 FAM193A FAM53A FANCG FAS FBL FBXW9 FCGRT FDXR FEN1 FHL3 FKBP14 FKTN FUS GAR1 GCLM GCSH GDI1 GLO1 GLOD4 GMFB GNAI3 GNL2 GPBP1L1 GPR75 GRHL1 GSK3A GTF2F1 GUCA1B GYS2 GZMM H2AC6 HACD3 HACL1 HAUS1 HBS1L HDAC3 HDAC8 HES2 HHIPL2 HIF1AN HIGD1A HNRNPL HROB HSCB HSD17B10 HSF4 HSPE1 IBA57 IER3IP1 IFI35 IFT56 IGSF9B ILRUN IMPA1 INPP5B INSL3 IPO7 IPO9 IRF6 ISG20 ITCH ITGA3 IVD JPT1 JTB KCNA7 KCNIP2 KHDRBS1 KIAA0232 KIAA1671 KIF11 KIF13B KIFC1 KLF16 KLF5 KLK14 KLK7 KLK8 KPNA6 KPTN KRABD2 KRR1 KRT7 LAMTOR1 LARP1 LARS2 LCMT1 LDLRAD3 LIG1 LMAN2 LRRC58 LRRC8B LSM10 LSM14A LSS LTA LTA4H LVRN MAGOH MAML1 MANBAL MAP3K11 MAP7D2 MAPK14 MAPRE3 MATR3 MAVS MBD1 MBD3 MBD4 MCM8 MCUR1 MDC1 MEA1 MED12 MED13 MED22 MED4 MED8 METTL16 METTL21A METTL25B METTL2A MFGE8 MFNG MICAL2 MICALL1 MKRN2 MLEC MN1 MNT MOB1A MOB4 MOSMO MPC2 MPZL2 MRE11 MRPL17 MRPL18 MRPL21 MRPL50 MRRF MTDH MTERF3 MTG1 MTHFD2L MYL6 MYLK2 MYNN MYO15A N4BP2L2 NAA40 NAA50 NARS1 NARS2 NASP NCKIPSD NCSTN NDC1 NDRG4 NDUFA2 NDUFA7 NDUFAF4 NDUFAF6 NDUFS3 NECAP2 NECTIN4 NEIL1 NEK11 NELFB NFATC2IP NFKBIL1 NFXL1 NFYC NGDN NGRN NHERF2 NLE1 NOL6 NOP2 NPC1L1 NPC2 NPIPB3 NPM1 NPM3 NPR3 NPW NRIP1 NSUN4 NT5C NUDT17 NUDT21 NUP62CL NUTF2 OBSL1 ODF2 OGA OGT OLA1 OPRD1 ORAI2 ORMDL3 OTUD6B OVGP1 OXSR1 P2RX5 P4HB PAAF1 PABIR2 PABPC4 PAFAH1B2 PAQR7 PARL PARP6 PDCD10 PDCD2L PDCD7 PET100 PFDN2 PFN1 PHF1 PHF5A PHLDB2 PIBF1 PIN1 PITPNB PLA2G12A PLA2G4C PLAUR PLEKHA6 PLEKHF2 PLEKHG4 PLEKHO1 PLK3 POFUT1 POGLUT2 POLA2 POLD2 POLD3 POLDIP3 POLG2 POLH POLM POLR1H POLR3C PPAT PPCDC PPFIBP1 PPIL3 PPIL4 PPP1R21 PPP1R8 PPP2R1A PPP2R2A PPP6R1 PPRC1 PPTC7 PRCC PRG2 PRKAA1 PRKRIP1 PRMT1 PRMT5 PRPF19 PRR18 PRUNE1 PSMA4 PSMB5 PSMC4 PSMD11 PSMD14 PSMD8 PSME3 PSME4 PTBP3 PTGDR2 PTMS PTS PUM3 PXK PYY RAB21 RABGGTA RABL3 RAD18 RAD51AP1 RAD51D RAD54B RAE1 RARA RBBP5 RBM25 RBM7 RC3H1 RCC1 RCL1 REEP4 REXO1 REXO4 RHBDD2 RHNO1 RHOA RIMOC1 RMND1 RMP64 RNF115 RNF121 RNF138 RNF139 RNF4 RNF43 RNF7 RNPS1 RPL11 RPL14 RPL18A RPL23 RPL27 RPL34 RPL37A RPL8 RPL9 RPP14 RPS10 RPS11 RPS4Y1 RRAD RRH RRM2 RSRC2 RTCB RXRB S100A13 S100A4 SAMD8 SAR1A SARNP SAV1 SCG5 SCNN1A SCRN1 SDC4 SEC61B SELENOH SELENOI SELENOS SELPLG SEMA4G SERF1A SERPINC1 SFT2D1 SFT2D2 SFXN2 SGSM3 SH3BP2 SHISA4 SIDT2 SLBP SLC10A5 SLC13A3 SLC16A5 SLC22A15 SLC25A11 SLC25A32 SLC25A33 SLC27A1 SLC30A10 SLC33A2 SLC35A2 SLC35A3 SLC35B1 SLC39A1 SLC39A14 SLC43A1 SLC45A3 SLC6A16 SLC71A1 SLC9A5 SMAGP SMAP2 SMARCC1 SMC3 SNAPC4 SNIP1 SNRPA1 SNTB2 SNX2 SOCS7 SPATC1L SPDEF SPIN1 SRF SRGAP2 SRP9 SRRT SSRP1 ST6GALNAC1 ST6GALNAC4 ST6GALNAC6 STAMBPL1 STIP1 STK40 STMN1 STMN4 STT3A STX12 SUB1 SUSD1 SYS1 SYTL4 TAF13 TAF1A TAF9 TAMM41 TANGO6 TBCEL TCEAL4 TCF25 TENT2 TESK2 TEX30 TIMM10 TIMM50 TMCO1 TMED2 TMED4 TMEM126A TMEM126B TMEM138 TMEM201 TMEM33 TMEM41B TMF1 TMX2 TNFAIP1 TNFRSF10B TNFRSF12A TNPO2 TOMM40 TP53RK TPD52L2 TPI1 TPX2 TRADD TRIP6 TRMT10C TSEN2 TTC33 TTLL11 TTLL12 TTLL4 TXLNA TXN TXNL4A TXNRD1 TYW2 U2AF1 UAP1 UBAP2L UBE2D2 UBL5 UBR1 UBR5 UBXN11 UHMK1 UNC119B UNG UQCRB UQCRQ URGCP USF1 USF3 USP39 UTP15 UTP4 UTP6 UXT VAMP1 VAMP5 VAMP8 VAPB VHL VPREB3 VPS45 VSIG10 WARS2 WDR43 WDR47 WDR49 WDR77 WNT10B WSB2 XPO4 XPR1 XYLB YIPF6 YOD1 YTHDF2 YWHAB YWHAQ ZBTB1 ZFAND1 ZKSCAN8 ZMYND19 ZNF121 ZNF134 ZNF215 ZNF263 ZNF346 ZNF35 ZNF410 ZNF544 ZNF551 ZNF619 ZNF620 ZNF644 ZNF749 ZNF770 ZNF776 ZNF778 ZNF782 ZPR1 ZRANB1

Column: 41467_2016_8_MOESM22_ESM.txt--gene_name2
Genes (714): AASDH ABCC2 ABHD10 ACACB ACCS ACOT7 ACTN4 ACTR8 ACVR2B ACYP2 ADAM17 ADCY10 ADD1 ADIPOR1 ADM5 ADNP ADSL AEN AGAP2 AIFM2 AIMP2 AKR1A1 AKT2 ALDH8A1 ALDH9A1 ALKBH7 AMFR AMPD2 ANKAR ANKRD61 ANXA11 ANXA3 AOC2 AP1M2 AP3S1 AP5S1 APOE AQP3 AQP6 AQP8 AQR ARF3 ARHGAP1 ARHGAP23 ARHGAP30 ARHGEF28 ARID3C ARK2N ARMC7 ARPIN-AP3S2 ASB16 ASB3 ASTL ATF2 ATF7 ATG12 ATP2C1 ATP5MC3 ATP5PB ATP6AP1 AUNIP AURKB B3GNT8 B3GNT9 B4GALT2 BAAT BAG6 BAHD1 BBS10 BCAP29 BCL2L12 BCLAF3 BDH2 BNIP3L BOLA3 BORCS6 BTBD19 BTBD9 BTLA BUD13 C14orf93 C16orf46 C1orf116 C1orf162 C1orf74 C6orf47 C9orf152 CADM4 CANX CAPS2 CARD10 CARD9 CASP6 CASS4 CBS CCDC117 CCDC125 CCDC13 CCDC17 CCDC28B CCDC62 CCNP CCR6 CD14 CD200R1 CD247 CD2BP2 CD320 CD63 CD99 CDC34 CDC42EP2 CDC6 CDK5R1 CDKN2D CELSR3 CEMIP2 CENPE CENPI CEP135 CEP43 CFAP53 CFAP70 CGB7 CHCHD10 CHD4 CHDH CHEK1 CHN1 CHPF CHRNA5 CHRNE CHST11 CHST7 CHSY1 CHUK CIAO2B CITED1 CLK1 CLSTN1 CMTM4 CMTM7 CMYA5 CNIH1 CNOT12 CNOT8 COL11A2 COLQ COMMD4 COPRS COQ6 CORIN CORO1C COX18 COX8A CPT1A CRACD CREBRF CRLS1 CRTC2 CRYBB2 CRYBG2 CSPG5 CSTF1 CTDNEP1 CTNND1 CTU1 CUL9 CXXC5 CYB5R1 CYP27A1 CZIB DCAF4L1 DCHS1 DCTN3 DDR2 DDX5 DDX55 DDX56 DEDD2 DENND5A DENR DHRS1 DIAPH1 DLL3 DMAC2 DNAJC5 DNTTIP2 DPH7 DPYSL2 DRC1 DRG2 DUSP4 DUSP5 DYM DYNLRB1 DYRK1B DYRK4 ECH1 ECI1 EDC4 EEF1AKMT1 EEF1G EFCAB12 EFHD1 EIF3CL ELK1 ELK4 ELOA ELOVL1 EOGT EPGN EPHX1 EPRS1 ERLIN1 ERMAP EVA1B EXT2 FAAH FADS2 FAM180B FAM193A FAM53A FAM53B FAS FBXO4 FBXW9 FCGRT FERMT3 FGF18 FGF8 FGFR4 FKBP14 FLAD1 FNBP1L FOXE3 FSCN3 GAB2 GARRE1 GATAD2B GCLM GCNA GCSH GEM GEMIN4 GFOD2 GFRA3 GJD4 GLE1 GLIS1 GNG5 GNL2 GNLY GNMT GOLT1A GPBAR1 GPN3 GPR156 GPR4 GPR63 GPR83 GPRASP3 GPX1 GREM1 GRIN2C GRK7 GSDMB GSK3A H2BC5 HAL HAPLN3 HAS3 HAX1 HCN2 HDHD2 HGD HGS HHEX HHIPL2 HIKESHI HNRNPL HNRNPUL1 HR HROB HSPA2 HSPE1 IFI35 IGFBP2 IGSF9B IL18BP ILRUN IMPA1 INTS2 IPO9 IRAK2 ISG20 ITFG2 ITGAE JAK3 JPT1 KCNA7 KCNK7 KCNMB4 KCNN1 KCNQ4 KIAA1614 KIF3B KIFC1 KLF16 KLF5 KLK14 KLK7 KLK8 KMT2A LAG3 LAPTM4B LARP1 LDHB LEAP2 LIG1 LIMD1 LRIT3 LRRC14 LRRC23 LRRC8C LRRIQ4 LSS LTA LTBP2 LVRN LY6G6F LZTS2 MAB21L3 MAD2L1BP MAML1 MAP6D1 MAP7D2 MAPK13 MAPK8IP1 MATN4 MAVS MC1R MCM8 MEAK7 MEP1B METTL16 METTL25B MEX3D MFNG MICAL2 MICALL1 MIDN MKRN2 MLEC MLLT11 MN1 MNT MOB1A MOB4 MPIG6B MPZL3 MRPL21 MRPL48 MRPL50 MRPS10 MRPS24 MSI2 MTERF3 MTF1 MUTYH MXD3 MXRA7 MYLK2 MYO15A N4BP2L1 NAA50 NABP2 NAPA NARS1 NASP NAT10 NBPF1 NDUFA2 NDUFA7 NDUFA8 NDUFAF6 NDUFS5 NECTIN4 NEK11 NFKBIL1 NFXL1 NHERF2 NHLH1 NIN NKAPD1 NLE1 NLGN3 NLRP14 NOL3 NOLC1 NOP2 NOP53 NPC1L1 NPM3 NPR3 NPW NRAS NRL NRM NT5C NTRK1 NUDT17 NUDT3 NUMA1 NXNL2 OBSCN OBSL1 OGA OPRD1 ORAI2 OSTC OVGP1 OXTR P4HA1 PABPC1L PAFAH1B2 PAIP2 PAQR7 PARP6 PAX2 PCNP PDCD10 PDE4D PDK2 PDPK1 PDZK1 PEX6 PFDN2 PGLS PGP PHAF1 PHF1 PHKG1 PIBF1 PIGT PIM2 PIN1 PITPNB PKM PLA2G12A PLA2G4C PLAC1 PLEKHF2 PLEKHG4 PLEKHO1 PNLDC1 POGLUT2 POLD2 POLG2 POLM POLR2F POLR3C POR POU6F1 PPP1R11 PPP1R27 PPP1R8 PPP3CC PRG3 PRKAA1 PRKRIP1 PRMT1 PRMT2IP PRPF19 PRR18 PRR5L PSEN1 PSMA4 PSME4 PSPN PTBP3 PTGDR2 PTGFRN PTGS1 PUM3 PXK RAB38 RAB4B RAD51D RANBP9 RARA RBM22 RBM23 RBM38 RBM41 RC3H1 REP15 REXO1 REXO2 RFC1 RFTN2 RNF139 RNF169 RNF4 RPL11 RPL14 RPL26L1 RPL27 RPP25L RPS11 RPS15 RPS7 RPUSD4 RRAD RRH RRM2 RRM2B RXRB S100A14 S100A5 SCG2 SCG5 SCRN1 SECISBP2 SELENOS SELPLG SERPINC1 SETD6 SF3A3 SFT2D1 SGSM3 SHISA4 SIDT2 SLBP SLC10A5 SLC13A3 SLC22A13 SLC24A1 SLC25A11 SLC25A33 SLC25A42 SLC26A7 SLC35A3 SLC39A1 SLC43A1 SLC43A3 SLC45A3 SLC5A5 SLC66A2 SLC6A16 SLC71A1 SLC7A9 SLC9A5 SLF2 SMC1A SMC3 SMN1 SNIP1 SNRPA1 SNTB2 SNX24 SP3 SPATC1L SPDEF SPMAP1 SPNS1 SPOP SPRED3 SRC SRGAP2B SRP9 SRRT ST6GALNAC4 ST6GALNAC6 STAMBPL1 STARD8 STK40 STMN1 STON1-GTF2A1L STRAP STRIP1 STX12 STXBP2 SUB1 SUCLA2 SUPT4H1 SURF4 SURF6 SUSD1 SYNDIG1L SYNRG SZRD1 TACO1 TAF13 TAF1A TAF1B TAF2 TAF9 TAGLN TAL2 TBC1D14 TBC1D15 TBC1D25 TBR1 TBX15 TBX19 TCEAL1 TECTA TESK2 TEX30 THOC6 THTPA TIGD3 TIMM10 TLK2 TMEM101 TMEM126A TMEM126B TMEM201 TMEM214 TMEM216 TMEM268 TMEM39B TMEM41B TMEM81 TMEM86B TMEM97 TNFRSF13C TNFRSF1A TNPO2 TOB2 TOGARAM2 TOR4A TP53RK TPD52L2 TPRKB TPST1 TPX2 TRADD TRIM35 TRIP6 TRNAU1AP TSEN2 TSPAN13 TSPAN6 TTBK2 TTC28 TTC33 TTLL12 TTLL4 TUBB3 TXLNA TXN TXNRD1 TYSND1 TYW2 U2AF1 UAP1 UBA2 UBAP1L UBE2L3 UBL5 UBN2 UBXN1 UNC119B UNG UQCRB USF3 USP45 UTP4 VAMP5 VAMP8 VCP VDAC2 VGLL4 VPREB3 VPS35L VPS45 VSIG10 VWA3A VWCE WBP1L WDR47 WDR49 WDR77 WSB2 WWTR1 YOD1 YTHDF2 ZBTB2 ZBTB22 ZC3H12D ZCCHC8 ZFAND1 ZFP69B ZFY ZFYVE9 ZNF143 ZNF17 ZNF34 ZNF428 ZNF501 ZNF510 ZNF530 ZNF546 ZNF551 ZNF562 ZNF619 ZNF620 ZNF621 ZNF75A ZNF766 ZNF776 ZNF8

Column: 41467_2016_8_MOESM5_ESM.txt--Gene
Caption: AS by incubating transformed malignant colorectal cancer cells (HCT116) and non-transformed mammary epithelial cells (18**4**)  ∆AS events from MISO from KH-CB19 treated HCT116 cells. Columns: event_type (MISO AS event type; text), event_name (MISO AS event name; text), sample*_posterior_mean (posterior PSI estimate; float), sample*_ci_low (lower bound of 95% confidence interval for PSI; float), sample*_ci_high (upper bound of 95% confidence interval for PSI; float), diff (difference between sample1 and sample2 PSI; float), bayes_factor (Bayes factor for comparison; float), isoforms (names of events considered; text), sample*_counts (counts for each read type; text), sample*_assigned_counts (inferred assignments of reads to isoforms; text), chrom (chromosome name; text), strand (chromosome strand of event; text), mRNA_starts (start coordinates of mRNA entries in event; text), mRNA_ends (end coordinates of mRNA entries in event; text), Gene (gene name of event; text), sample* (sample/library id; text), KH-CB19_concentration (T3 concentration, μM; float)
Genes (552): A4GALT AACS ABCC10 ABHD17A ABR ACADVL ACOT9 ACSF3 ACTB ADA AGL AGO1 AK2 AKAP9 ALDOA ANKRD11 ANKRD13B ANKRD13C ANKRD13D ANKZF1 ANLN ANXA1 ANXA7 AP1B1 AP1G2 AP5M1 APOBEC3F APPL1 ARHGAP18 ARHGAP22 ARHGAP32 ARHGAP4 ARHGAP44 ARMC6 ASCC3 ASPH ASPM ASPSCR1 ATAD3B ATF5 ATG16L2 ATG3 ATM ATP11B ATP2C1 ATXN2L AUP1 AURKB BAIAP3 BAX BAZ1A BCAP29 BCCIP BCKDK BCLAF1 BCOR BDH1 BDP1 BLTP1 BLTP2 BMP2K BOD1L1 BRAT1 BRCA1 BRWD1 BSCL2 BUB1 C17orf58 C20orf96 C9orf72 CACTIN CALCOCO1 CALHM2 CAND1 CARS2 CASP8 CCNE1 CCNL1 CD151 CD46 CDC16 CDC25C CDCA7 CDK10 CDK5RAP2 CDK5RAP3 CDKAL1 CENPE CENPT CEP126 CEP135 CEP170B CEP57 CEP83 CFAP119 CHD1 CHD9 CIRBP CIZ1 CKAP2 CLK4 CNTRL COA1 COQ8A CPNE1 CPSF1 CSNK1E CSTF3 CTC1 CTNND1 CTTN CUL7 DAGLB DAP3 DBF4B DCAF6 DCP1A DDIT3 DDX42 DDX5 DDX56 DDX60L DENND5B DFFA DHPS DHX15 DHX30 DHX33 DIAPH3 DIP2A DMAC2 DNHD1 DST DUOX1 DYRK1B E2F7 EEF1D EHBP1 EIF2AK4 EIF2B5 EIF4A2 EIF4E EIF4H ELOF1 ELOVL7 EPM2A EPS15L1 ERBB3 ERMARD EXO1 FAM149A FAM193B FANCM FBXL6 FBXO31 FDX2 FGD4 FGF11 FIP1L1 FRA10AC1 FRMD5 FUS FXR1 GAA GABPA GALE GANC GAPDH GBA2 GCFC2 GDPD5 GGPS1 GLO1 GLS GLUL GMPPA GNAS GNPDA2 GOLGB1 GOLT1B GPS2 GREB1 GSKIP GSTK1 GTF2H2 GULP1 H2AZ2 HAUS5 HECTD2 HELZ HMBOX1 HMG20B HMGA2 HMGCR HMGN1 HMGN4 HMOX2 HNRNPC HNRNPDL HNRNPH1 HPS1 HYCC1 HYI IFRD1 IFRD2 INO80E INTS11 INTS13 IP6K2 IQCE ITFG2 ITGB4 ITPRID2 KANK1 KANSL3 KARS1 KAT5 KCTD17 KIF18A KITLG KLF4 KLHDC4 KLHL20 KLHL28 KLHL7 KMT5B KTN1 L1CAM LARP1 LARP1B LARP4B LARS1 LETMD1 LRCH3 LRIF1 LRP8 LTBP3 LTBP4 LUC7L LUC7L3 LYST LZTR1 MACF1 MADD MAP3K20 MAP7D1 MARCHF7 MARCHF8 MAT2B MATCAP1 MATR3 MCOLN3 MED15 MEIS3 MELK METTL25B MFF MGME1 MICAL3 MIF4GD MINDY4 MIOS MKI67 MLPH MMS22L MON1B MOV10 MPDU1 MPZL1 MR1 MSANTD2 MTA1 MTDH MTHFD2L MTRF1 MUTYH MYO19 MYO1B N4BP2L2 NADSYN1 NAP1L1 NARS2 NASP NAV1 NBAS NBEAL1 NCAPH NCDN NCK1 NCOR1 NDEL1 NDRG1 NDUFAF6 NDUFAF7 NEDD4L NIN NIT2 NME3 NME6 NOP2 NPDC1 NR1H2 NR1H3 NR2C1 NRBP2 NSD3 NT5C NT5C2 NUDT21 NUDT22 NUF2 NXF1 ODF2 OGFOD2 OSBPL9 OXR1 P4HTM PAN2 PAPOLA PARP2 PATZ1 PAXBP1 PBX4 PCF11 PCGF5 PCM1 PCNP PCNX2 PDCD2 PDE7A PDS5A PEX16 PHACTR2 PHC2 PHC3 PHF20L1 PHPT1 PHYKPL PIGK PINK1 PLSCR1 PML PMS1 PNISR PNPLA2 POMT1 POMT2 PPM1B PPP1R35 PPP2R5C PPP3CB PPP4R3B PRDM10 PREB PROM1 PRR5 PRRC2C PSIP1 PSMA1 PSMD1 PTGES2 PTGES3 PUF60 QKI RAB11FIP2 RAB25 RAB3IP RAB5A RABGGTB RABL6 RAD1 RAD54B RALGAPB RANGRF RASSF7 RBBP6 RBIS RBM19 RBM23 RBM26 RBM3 RBM33 RBM41 REV1 REX1BD RFT1 RFWD3 RGL3 RGS12 RHOBTB1 RHOC RHPN1 RIOX2 RIPK2 RNF13 RNF207 RNF8 ROBO3 RPAIN RPL10A RPL31 RPS15 RPS16 RPS25 RPS3 RPS9 RSRP1 RTKN2 RUBCN SANBR SAT1 SAXO6 SCAF11 SDF4 SEC22C SEC24B SEC31B SETD4 SETD5 SETDB1 SETDB2 SF1 SFXN2 SH3BP2 SHANK3 SHPRH SHQ1 SINHCAF SIRT7 SLC12A4 SLC25A1 SLC25A28 SLC25A37 SLC25A39 SLC29A2 SLC30A5 SLC30A6 SLC35E2B SLC35H1 SLC3A2 SLC75A1 SLC7A6 SLCO4A1 SMARCE1 SMOX SMPD4 SNED1 SNRNP70 SNX27 SP100 SP110 SPATA20 SPHK2 SPIN1 SPNS1 SPRYD7 SRA1 SREBF1 SREK1 SRP9 SRSF10 SRSF11 SRSF6 SRSF7 SS18 STK16 STPG1 SUPT20H SUPT7L SYTL1 TAF1C TAP1 TATDN1 TBC1D31 TBC1D8B TCAIM TCF20 TCIRG1 TCTN3 TGOLN2 TINAGL1 TM2D2 TM9SF4 TMEM185A TMEM209 TMEM263 TMPO TOB1 TPM4 TRAPPC2 TRERF1 TRIM4 TRIM41 TRIOBP TRIP12 TRIT1 TSC1 TSEN2 TSPAN17 TSPAN9 TSSC4 TUBGCP6 U2SURP UBE2I UBE2V1 UHRF2 ULK3 UPP1 USP15 USP28 USP33 USP35 USP36 USP4 USP53 VAC14 VDAC1 VPS28 WDR11 WDR13 WDR6 WDR73 WDR81 WRAP73 XPO1 YDJC YWHAH ZBED11 ZBTB25 ZCCHC8 ZFAND2B ZFX ZGPAT ZMYM1 ZMYM2 ZMYM6 ZNF142 ZNF207 ZNF263 ZNF280D ZNF335 ZNF33A ZNF33B ZNF346 ZNF384 ZNF483 ZNF587B ZNF638 ZNF655 ZNF800 ZWINT ZXDC
